Paper: PMC7300204
Source: Rummagene, which extracts columns of genes from supplementary tables. Genes are given as human symbols even where the study used another organism, and not in the table's order.

Column: fimmu-11-01112.nxml--TLR_type
Caption: cells, macrophages, B cells, and to a high degree on dendritic cells (DCs) (10) (**Table 1**)  A schematic outline of TLR localization, expression on immune cells, receptor complex formations, ligands, recruited TIR domain-containing adaptor molecules, and cytokine outcomes(A) TLRs on cell surfaceTLR1TLR2TLR4TLR5TLR6TLR10(B) TLRs in endosomal compartmentsTLR3TLR7TLR8TLR9
Genes (10): TLR5 TLR8 TLR6 TLR4 TLR1 TLR3 TLR9 TLR2 TLR10 TLR7
